Gene lists read by software from the paper's tables and supplementary files (Rummagene). Names were converted to human gene symbols, whatever the organism studied; row order is not kept.

Genes (6): CBL, AGL, MCIDAS, SLC22A12, CYP19A1, MAL
Column: 253_2020_Article_10821.nxml--Short_name
Caption: Amylomyces, Cunninghamella, Lichtheimia, Mortierella, Mucor, Rhizopus, and Umbelopsis were used in the study (Table **1**)  List of the oleaginous Mucoromycota fungi used in the studyAGLCBLLCOMALMHYAROMCIRSTUVI

Paper: PMC7447667
